Paper: PMC12883791
Source: Rummagene, which extracts columns of genes from supplementary tables. Genes are given as human symbols even where the study used another organism, and not in the table's order.

Column: fonc-16-1697015.nxml-Table_1-Gene
Genes (16): CDK6, FRAS1, RECQL4, POLQ, ATM, EXT1, NBN, LATS2, CTNND2, NF2, SMARCA1, KMT2D, CUL3, EGFR, EPHA2, KMT2A

Column: Table1.docx-0-Supplementary_table_1_Key_regulated_factor_of_GBASC_related_genes_1
Genes (7): TP53, RELA, AR, SP1, HDAC1, MTA1, BRCA1
